Paper: PMC3444419
Gene lists read by software from the paper's tables and supplementary files (Rummagene). Names were converted to human gene symbols, whatever the organism studied; row order is not kept.

Column: 1477-7827-10-50-S1.docx-0-Gene
Caption: extracted from each cell culture as previously reported [25]. Analysis of HESC ± sPIF **1**  Additional file 1Table S1. Gene expression data, intensity and statistics  Click here for file
Genes (14): CXCL8, FGF11, FGF13, FGF14, FGF2, FGF5, ICAM1, IGF1, IL6, ITGA9, MAPK8, PPP2R2C, PTPRZ1, TNFRSF11A
